Paper: PMC7793841
Source: Rummagene, which extracts columns of genes from supplementary tables. Genes are given as human symbols even where the study used another organism, and not in the table's order.

Column: fimmu-11-568440.nxml--Gene_markers
Caption: IL17A of Th17, CTLA4 of T cell exhaustion, and TPSB2 of mast cells ( **Table 4**)  A correlation analysis was performed between the gene markers expressed in immune cells and the expression of ERLIN2 using the “Correlation” module of GEPIACD8ACD8BCD2CD3ECD19CD79AKIR2DL1KIR2DL3KIR2DL4KIR3DL1KIR3DL2KIR3DL3CD56CD66bCD11bCCR7T-betSTAT4TNFGATA3STAT6STAT5AIL13BCL6STAT3IL17ALAG3CTLA4TIM-3TPSB2TPSAB1CPA3MS4A2HDC
Genes (32): CD3E NCAM1 STAT5A CD2 IL13 GATA3 STAT6 TPSB2 KIR2DL3 CD79A KIR3DL1 TBX21 CPA3 IL17A LAG3 KIR2DL1 KIR2DL4 BCL6 STAT4 KIR3DL3 TNF CCR7 CD8B CTLA4 CD19 MS4A2 CEACAM8 KIR3DL2 STAT3 HDC CD8A TPSAB1
